Paper: PMC4414454
Gene lists read by software from the paper's tables and supplementary files (Rummagene). Names were converted to human gene symbols, whatever the organism studied; row order is not kept.

Column: 13287_2015_38_MOESM2_ESM.xlsx-humanized_liver_specific-Unnamed_2
Genes (234): ABCA12, ACSM6, ADAM28, ADAM33, ADGRB3, ADGRL3, AGR3, AICDA, ANGPTL1, ANKRD22, ANKRD31, ARFGEF3, ARL13A, ASB4, BBOF1, BCAS1, BMPR1B, BPIFB1, C20orf173, C6orf132, C6orf58, CABP1, CACNA1E, CAGE1, CALB1, CAPN8, CATSPERB, CCDC39, CCDC87, CCNG2, CD300E, CDC42BPG, CDH17, CDS1, CEACAM5, CEACAM7, CFAP73, CHI3L2, CIB4, CIMIP5, CLDN10, CLEC4E, CNTN1, CNTNAP4, COX4I2, CPLX2, CREG2, CROT, CRTAM, CST1, CXCL6, CYP24A1, CYP26B1, CYP2S1, DAPL1, DAZ2, DDX4, DLG2, DSCAML1, EFCAB13, EFHB, ELAPOR1, ENKUR, EOGT, EPHA3, ERBB4, ESRP1, FAM131B, FAM13C, FAM170B, FAM227B, FBXO36, FGF9, FILIP1, FLG, FRMD3, FSTL4, FUT3, FXYD3, FXYD7, GALNTL6, GDPD2, GJB4, GLI2, GLP2R, GLYATL3, GRIK3, GSDMC, HEPN1, HES2, HK2, HPSE2, HS6ST2, HSFX1, IGFL1, IGSF11, IKBKE, IL11, IL1A, INPP4B, INSL4, KCNA6, KCNB2, KIAA1210, KLRC3, KLRC4, KLRG2, KRABD4, KRT14, KRT17, KRT6B, LCE1C, LCE4A, LCORL, LEMD1, LHX1, LINGO3, LOC100129098, LRRC19, LRRC36, LRRC8C, LTBP2, LYPD3, MAGEA12, MAGOHB, MATN3, MB, MCPH1, MDGA2, MECOM, MGAM, MGAT4C, MLANA, MRAP2, MRPL43, MUC12, MUC16, MUC17, MUC5B, NLGN4Y, NOX1, NPHS1, NT5C1B, OR13D1, OR51E2, OR6C2, PACRGL, PANX2, PARM1, PCDH10, PCDHAC1, PCDHGA5, PIP, PKD1L2, PLA2G10, PLA2R1, PLAAT2, PLCH1, PLEKHG7, POF1B, PPP2R1B, PRDM16, PRSS58, PRY2, PSG8, PTGS2, PTHLH, RAB39B, RASGEF1A, RASGRP1, RASGRP3, RASSF10, RGS8, RHBDL2, RIBC1, RUNX1, S100A1, SACK1A, SAMD12, SCEL, SCGB2A1, SCIN, SCN1B, SCRT2, SCUBE2, SDR16C5, SEMA3A, SERPINB11, SERPINB3, SERPINB4, SFTA2, SIGLECL1, SIM2, SLC13A4, SLC25A26, SLC26A9, SLC44A4, SLC45A2, SLC52A3, SLC60A1, SLC6A14, SOX2, SP9, SPINK13, SPINK5, SPRR1A, SPX, STON1-GTF2A1L, SULT2B1, SYT8, TBC1D3B, TEKT3, TEX35, TLDC2, TM4SF20, TMC1, TMEM114, TMIE, TMPRSS3, TNFRSF9, TNFSF15, TRIM31, TRIM36, TSSK3, TTN, UBASH3B, UPK1B, WDR72, WNT3A, WNT4, XKRX, ZGRF1, ZNF517, ZNF792

Column: 13287_2015_38_MOESM2_ESM.xlsx-Human_HpSCs_specific-Unnamed_2
Genes (392): ABCB9, ABCD2, ADAM23, ADAM9, ADAMTS8, ADAMTSL1, ADAT2, ADGRB2, AFG2A, ALX4, ANKRD13B, ANKRD13C, ANKRD30A, APBA2, ARHGAP11A, ARHGAP29, ARNT2, ARSI, ASPNAT, ASTN2, ASZ1, ATG10, ATP6V1B1, ATRIP, AVIL, B4GALNT4, BCAS3, BDNF, BEND6, BICD1, BLID, BMP8B, BNC2, BRCA2, BRIP1, BTBD8, BTF3L4, C10orf67, C18orf54, C1QL1, C1QL4, C20orf173, C5orf34, C6orf163, CA6, CABYR, CACNA2D1, CACNA2D3, CAMLG, CARF, CASD1, CATSPERQ, CCDC121, CCDC150, CCDC74B, CCNE2, CDC42EP3, CDCA7L, CDH10, CDH18, CDH4, CDKL2, CDR2L, CELA1, CENPI, CEP128, CEP162, CES3, CFAP44, CHMP1B, CHST10, CIMIP6, CKAP2, CNR1, CNTRL, CR2, CUZD1, CXorf66, CYP4B1, DCAF10, DDX11, DEFB106B, DEFB121, DGKB, DHX34, DLX1, DLX2, DMXL2, DNAAF11, DNAAF19, DNAAF8, DNAH12, DNAH14, DNAI7, DOCK9, DPYSL5, DRC2, DSC3, DTX3, E2F7, EEIG2, EFCAB10, EFNA5, ELOVL3, ELOVL4, ENAH, ENOX1, ESCO2, ESYT3, ETV1, EXOG, FAM124A, FAM171B, FAM186A, FAM217B, FAM25A, FAM81A, FAM9C, FANCB, FARP2, FERMT1, FIG4, FKTN, FMN2, FNDC7, FOXE1, FOXG1, FOXL2NB, FOXRED2, FRA10AC1, G2E3, GABRA1, GABRR2, GBX2, GDAP1L1, GGPS1, GK5, GLI2, GNG3, GPR153, GPR19, GRIK2, GSG1, GSX2, H2BW1, H2BW2, HES7, HMGA2, HMX1, HOXC8, HOXD10, HOXD9, ICE2, IFNE, IFT56, IGFL3, IGSF3, IKZF2, IL19, INSYN2A, INTS2, IPCEF1, IPO9, ISL2, ITGBL1, JADE2, JAG2, KCNC1, KCNIP4, KCNJ1, KIAA1549L, KIF3C, KLC2, KLHL12, KLHL41, KMT5B, KRT34, KRT5, KRTAP21-1, L3MBTL3, LCA5, LCTL, LDLRAD3, LGSN, LVRN, LYG2, MAGEC2, MAP3K12, MAPK12, MCF2L, MCOLN2, MCOLN3, MCTP1, MED14, MED20, MELTF, MGARP, MKRN3, MKS1, MME, MOB3B, MOBP, MPP2, MTBP, MTCL3, MXD3, MYBL1, MYEF2, MYPN, NALCN, NCAPG, NCS1, NEIL3, NHS, NINL, NKAIN2, NOG, NOL10, NQO1, NR2E3, NUDT11, NXPE2, OR10G9, OR14C36, OR2G6, OR2T2, OR51A4, OR5I1, OR7G3, OXTR, P2RX5, PARG, PCDHB8, PCDHGB1, PCLO, PDE4DIP, PDE6A, PDE7A, PDE7B, PGBD1, PGR, PHC1, PHLPP2, PIK3R3, PJVK, PLCB4, PLCXD3, PLD5, PLK4, PLXNA2, PODNL1, PODXL2, POMK, PPIL6, PRDM13, PROSER1, PRY2, PTCD2, PTPN20, PTPRQ, PYGO1, QRFPR, R3HDM1, RARB, RBFOX1, RBM11, RBM20, RGS9BP, RIMS4, RNF183, RNF212, ROS1, RPGRIP1L, RPS6KA6, RTN1, S100A7A, S1PR3, SANBR, SAXO1, SAXO5, SAXO6, SBSN, SCAI, SCD5, SCG2, SCN9A, SCNN1B, SCNN1G, SEC31B, SENP6, SETD5, SFMBT2, SHC3, SIX4, SLC26A1, SLC39A12, SLC45A1, SLC68A1, SLC6A15, SLF2, SLITRK2, SLITRK5, SMIM43, SOS1, SOX12, SOX14, SPATA6, SPEF2, SPEG, SRRM3, STC2, STK38L, STRN, SUPT20HL2, SUPT3H, SUSD2, SUSD5, SYCP2L, SYT1, SYT14, TAS2R10, TAS2R14, TENM2, TENT5B, TET1, TEX19, TGFB2, THRB, TINAG, TM4SF19, TMC7, TMEFF1, TMEM156, TMOD2, TMPRSS7, TPO, TRAM1L1, TRDMT1, TRHR, TRIM6, TRIM7, TRIP13, TRPM6, TUB, TVP23A, ULK2, UPRT, USP11, USP45, UST, VCF2, VIP, VIPR2, VPS13D, VSX1, VWDE, WDPCP, WDR31, WDR62, ZCCHC12, ZDHHC21, ZFP14, ZFP62, ZFP82, ZNF107, ZNF114, ZNF215, ZNF233, ZNF248, ZNF28, ZNF286A, ZNF300, ZNF365, ZNF404, ZNF430, ZNF514, ZNF519, ZNF534, ZNF585A, ZNF585B, ZNF594, ZNF599, ZNF630, ZNF674, ZNF695, ZNF780A, ZNF780B, ZNF81, ZP1, ZRANB3, ZSCAN1, ZSCAN5C

Column: 13287_2015_38_MOESM2_ESM.xlsx-Shared_humanized_liver_HpSCs-Unnamed_3
Genes (271): ABLIM2, ACER3, ADGRG2, ADPRHL1, AHNAK2, AK7, ALDH3A1, ALX1, ANKRD18A, ANTXR1, ARHGEF28, ASIC1, ASPHD2, B4GALNT1, BCAS4, BDNF, BMPR1A, BNC2, BRSK2, BRWD3, C10orf90, C2orf15, C5AR2, CACNG3, CACNG6, CACNG7, CAP2, CARMIL1, CCDC138, CCDC191, CCN5, CCT6B, CDCP1, CENPF, CENPI, CENPK, CEP112, CEP128, CEP152, CEP55, CEP68, CFAP300, CHGB, CHIC1, CHST14, CHST3, CHST6, CKMT1A, CNNM1, COCH, COL4A3, COL4A6, CPNE4, CRTAP, CSAG1, DAW1, DDIT4L, DLL3, DLX4, DNER, DYNC2H1, DZIP1, EDA2R, EHF, EID1, EML1, EPHA10, EPHB2, EPHX4, ETV4, FAM133A, FAM167A, FAP, FAR1, FBLIM1, FBXL16, FER, FERMT1, FGFBP1, FLYWCH1, FOXD1, FOXD3, FOXF2, FOXL2, FSIP1, GABRA5, GABRB3, GALNT12, GCNT3, GIT1, GLIPR1, GNAS, GPRIN2, GRIN3B, GSTCD, GULP1, HAS2, HHIPL2, HORMAD1, HOXA10, HOXA13, HOXB13, HOXB7, HOXC13, HOXC6, HOXC9, HOXD8, HS1BP3, IGFL2, INPP4B, IRX2, ITGB8, JAKMIP3, JHY, KATNIP, KCNK7, KHDC1, KIAA0319, KIAA0408, KIF18A, KIF20B, KIF4A, KRT6A, KRT6C, KRT83, LETM2, LGSN, LMO1, LPCAT2, LRRC37A3, LRRC49, LRRC66, MAGEA2B, MAGEA6, MALT1, MAP1B, MAP9, MATN3, ME3, MIPOL1, MLF1, MLLT3, MNS1, MNX1, MSC, MSLN, MTCL1, MYOF, MYOM3, NAV3, NEBL, NEFL, NEK1, NEK11, NIN, NKAIN1, NMNAT2, NOVA1, NPHP1, NR0B1, NRG2, NRIP3, NRP2, NTN5, NXNL2, NXPE3, OLA1, OSBPL3, OSCP1, PAX7, PAX9, PCDHA12, PCDHA3, PCDHA4, PCDHB2, PCSK1, PDE10A, PDE3A, PDGFD, PDZD2, PGAP1, PHEX, PHKA1, PHYHIP, PITX1, PITX2, PLA2G4A, PLAU, PLCB4, PLCD3, PLCE1, PNMA2, POPDC1, POPDC3, POU4F1, PPEF1, PPP1R9A, PPP2R2C, PRAME, PRKAA2, PRKACB, PRKD1, PRSS16, PSCA, PSMD9, PTGES, PTPN13, PTPN20, PYGO1, RAD51AP1, RAET1E, RARB, RASSF9, RBM23, RECK, RGS17, RGS20, RHOQ, RIMKLA, RIMKLB, RRAGB, SCNN1A, SEMA3C, SEMA4F, SERPINB5, SFTPD, SGO2, SGPP2, SH2D6, SIX1, SLC10A4, SLC35F2, SLC39A10, SLC39A8, SNX21, SPATA18, SPEF2, SPINK6, STK31, STK33, STS, STXBP5, TAF4B, TBX18, TEAD2, TFAP2A, TLR6, TMEM92, TMTC2, TNFRSF11A, TNFSF12, TOP6BL, TRDMT1, TRIM29, TRIM50, TRIML2, TRPM6, TWIST1, UACA, UCN2, VSTM2L, XAGE1B, YTHDC1, ZBED2, ZFP82, ZFY, ZNF254, ZNF280A, ZNF280B, ZNF836, ZP3

Column: 13287_2015_38_MOESM2_ESM.xlsx-Shared_humanized_liver_AH-Unnamed_3
Genes (793): A1CF, AASS, ABCA2, ABCC6, ABI3BP, ACOT12, ACOXL, ACP5, ACSL6, ACY3, ADAD2, ADAM11, ADH1C, ADH4, ADORA2A, ADRA2A, AEBP1, AFDN, AFP, AGT, AHSG, AK9, AKNAD1, ALB, ALDH1L1, ALDH8A1, ALDOB, ALOX5, AMBP, ANGPTL2, ANK3, ANO1, ANO7, ANO9, ANXA13, AOC2, APBA1, APOA1, APOA4, APOC4, APOH, APOL6, AQP1, AQP3, AQP7, AQP8, AQP9, ARG2, ARHGAP40, ARHGAP42, ARHGAP44, ARHGEF35, ARHGEF4, ARL14, ARL9, ARRB1, ARSG, ART1, ARX, ASGR1, ASIC2, ASPG, ATF3, ATP2B4, ATRNL1, ATRX, ATXN1, AXIN2, AZGP1, B3GNT3, B3GNT7, BATF2, BBOX1, BCAS1, BCL2, BCL2A1, BCL2L15, BCO1, BEAN1, BEND7, BEST4, BICDL2, BIRC7, BMF, BMP4, BSPRY, BTC, BTN3A1, C10orf120, C11orf52, C11orf91, C1QB, C1QTNF5, C1S, C2, C2CD3, C2CD4A, C2CD4B, C2orf72, C4BPA, C6, C9orf152, CA2, CA9, CACNA1H, CACNB2, CACNG8, CALML5, CAMSAP3, CAPN10, CAPN12, CARD14, CARD16, CASZ1, CATSPER1, CCDC183, CCDC33, CCDC7, CCL17, CCL19, CCL2, CCL26, CCL28, CCL5, CCNG2, CCRL2, CD163L1, CD33, CD36, CD8A, CDC42, CDH15, CDH3, CDHR5, CEACAM1, CEACAM3, CEACAM6, CEACAM7, CELA2A, CELA3A, CERS4, CFAP97D1, CFB, CFI, CHN2, CHRDL2, CIB3, CISH, CLDN4, CLEC14A, CLEC1B, CLMN, CLXN, CMPK2, CNIH2, CNNM2, CNPY1, CNTN1, COBL, COL14A1, COL17A1, COL1A1, COL1A2, COL26A1, CP, CPAMD8, CPEB1, CPLX2, CPN1, CPNE5, CPXM1, CRB1, CRB3, CREB3L3, CRLF2, CRYBB3, CSAG3, CSF3, CST2, CTAG1A, CTNND1, CTSS, CTTNBP2, CX3CL1, CXADR, CXCL12, CXCL8, CXCR3, CXXC4, CYP24A1, CYP2C19, CYP2C9, CYP2D6, CYP3A5, CYP4A11, CYP4F11, CYP4F2, CYS1, CYTIP, DACT2, DAPK1, DCDC2, DEF6, DEFB121, DENND6B, DEPP1, DHRS9, DKK3, DLK1, DMD, DMRTC1, DMTN, DNAH2, DNAJB13, DNASE1L3, DNM3, DOK7, DORIP1, DSC2, DUOXA2, DYNLT4, DYSF, EBI3, ECE1, EFCAB3, EFNA3, EGFR, EGLN3, EIF4E3, ELN, ENG, ENPP2, ENTPD2, ENTREP1, EPB41L3, EPPK1, ERBB3, ERO1B, EVPLL, EXOC3L2, F2, F2RL2, F5, F7, FAAH2, FABP1, FAIM2, FAM110C, FAM149A, FAM20A, FAM47E, FAXDC2, FBXO31, FCGR2C, FCMR, FCRL6, FERMT3, FETUB, FFAR2, FHIP1A, FILIP1, FILIP1L, FMN1, FMO5, FMOD, FNDC4, FOLR2, FOLR3, FOSB, FOXA2, FOXA3, FOXO4, FRAT1, FRMD4B, FRY, FST, FTCD, FUT6, FXYD1, FXYD2, FXYD3, GABRG2, GADD45G, GAL3ST1, GALNT4, GASK1B, GAST, GATA6, GBP2, GBP4, GDA, GDF10, GFRA4, GHRL, GJB1, GJB2, GJB3, GK, GLI1, GLYCTK, GNG7, GNMT, GOLGA6L6, GPBAR1, GPD1, GPER1, GPM6B, GPR35, GPR37L1, GPX3, GREB1, GRHL3, GRIA4, GRIK5, GRIN2C, GRTP1, GSTA2, GSTA3, GSTA5, GSTT2B, GTF2IRD2, GUCA2B, GUCD1, GULP1, GYPB, GYS2, H2AC1, HAAO, HABP2, HAND2, HAO1, HBB, HBD, HCAR2, HCAR3, HEY1, HGF, HHLA2, HIC1, HIPK1, HLA-DMB, HLA-DPB1, HMBOX1, HMGCS2, HMX2, HNF1A, HNF1B, HNF4A, HNMT, HOGA1, HOOK1, HPGD, HPN, HPX, HRG, HRH2, HRH3, HS3ST1, HSD11B1, HSH2D, HVCN1, HYAL1, ICAM1, ICAM2, ICAM4, ICOSLG, ID4, IDO1, IFITM1, IFNL2, IGFALS, IL15RA, IL1B, IL32, IL33, IL40, IL4I1, IMP3, INHBB, INHBE, INTU, IPMK, ITGA11, ITIH1, ITIH2, ITIH3, ITM2A, IYD, IZUMO4, JAM2, KAZALD1, KCNE3, KCNJ16, KCNK6, KCNQ1, KCNQ2, KDF1, KDM7A, KIF12, KLF8, KLHDC7B, KLHDC8A, KLHL40, KLRC1, KNG1, KPNA7, KRT13, KRT16, KRT32, KRTAP10-3, KRTAP10-9, KRTAP12-2, KRTAP19-7, KRTAP4-1, LAD1, LAMC3, LBP, LCN12, LCN15, LCN2, LDB2, LDB3, LEFTY1, LGALS2, LGALS4, LGALS7, LGALS9, LHFPL5, LHX9, LMO7, LMOD2, LONRF2, LOXL1, LRATD1, LRATD2, LRCH3, LRG1, LRP1, LRRC17, LRRC70, LTB, LUM, LY96, LYPD4, MAB21L2, MAGEB2, MAL2, MAP7, MARVELD2, MASP2, MCF2L, MDFI, MECOM, MEI1, MEIOB, MGAT4A, MIA2, MLXIPL, MMP1, MMP7, MMRN1, MNMIP1, MORN1, MRAP, MROH2A, MSMB, MSMP, MSR1, MTSS1, MTUS1, MUC1, MUC5AC, MUSK, MXI1, MYCL, MYO1A, MYO1D, MYO1G, MYO3A, MYO5B, NALF1, NAT2, NAV1, NBPF6, NCAM1, NCF1, NCF2, NCMAP, NECAB2, NECTIN4, NEURL3, NFATC2, NFIX, NIBAN3, NIPAL4, NOD2, NPPB, NPTX2, NPY5R, NR1H4, NR3C2, NRROS, NSUN7, NTF3, NTN1, NTNG2, NTRK3, OAS2, OBSCN, OLFML2A, OLFML2B, OLFML3, ONECUT1, OPN4, OR1K1, ORM2, OTC, OVOL2, P2RY4, PAH, PALMD, PANX2, PAQR9, PCDH19, PCDHGC4, PCSK6, PDE2A, PDE9A, PDGFRA, PDZK1, PDZK1IP1, PECAM1, PEG3, PERM1, PFKFB3, PGAM2, PHGR1, PIANP, PIGR, PIWIL4, PKD2L1, PLA1A, PLA2G1B, PLA2G2A, PLA2G2C, PLB1, PLCB1, PLCL2, PLD4, PLEKHA5, PLLP, PLTP, PON1, POU2AF3, POU6F1, PPARA, PPARGC1A, PPBP, PPFIBP2, PPP1R1C, PPP1R2, PRDM11, PRDM2, PRDX2, PRG2, PRICKLE2, PRODH, PRODH2, PRRX2, PRSS22, PRSS27, PRSS8, PSD4, PSMB5, PTAFR, PTGDS, PTH1R, PTP4A3, PTPRB, PTPRN2, QTMAN, RAB11FIP4, RAB17, RAB33A, RAB37, RAB43, RAP1GAP, RASA2, RASAL1, RASD1, RASEF, RASGEF1B, RASGRP2, RASSF10, RASSF5, RBM24, RBP1, RCAN2, RDH16, RHCE, RHOJ, RND1, RNF112, RNF144B, RNF43, RORA, RORC, RPH3A, RRAGD, RREB1, RRM2, RSPH14, RUFY3, S100A14, S100A8, S100A9, S1PR4, SAA2, SAA4, SACK1A, SASH1, SBK1, SCGN, SCN3B, SCN5A, SCT, SDCBP2, SDS, SELP, SEMA4D, SEMA7A, SERPINA3, SERPINF1, SERPINF2, SERPING1, SETBP1, SGCA, SGK2, SH2D1B, SH3BGRL2, SH3BP1, SH3BP2, SH3PXD2A, SHANK1, SHANK2, SHC2, SHOX, SHROOM3, SIDT1, SLAIN1, SLC15A1, SLC15A3, SLC16A6, SLC17A3, SLC1A2, SLC1A7, SLC22A11, SLC22A7, SLC23A1, SLC23A3, SLC24A3, SLC2A10, SLC38A5, SLC3A1, SLC46A3, SLC4A4, SLC6A9, SLCO2B1, SLFN11, SLITRK3, SMCO1, SMPDL3B, SORBS1, SORCS2, SOWAHA, SOX6, SOX9, SP5, SP6, SPAG1, SPATA13, SPATA6L, SPDYC, SPIC, SPINK1, SPINT1, SPON2, SPRR2E, SSBP3, SSC5D, SSR1, ST3GAL3, ST6GALNAC1, ST6GALNAC2, ST8SIA1, STAB1, STAT5A, STEAP4, STX1A, STYK1, SULT1C2, SYCE2, SYCE3, SYT13, SYTL2, TAC3, TAFA5, TAMALIN, TAS2R60, TC2N, TCF15, TCF21, TCN1, TCN2, TEF, TET2, TF, TFF2, TFF3, THEM5, TIE1, TJP3, TLR1, TLR3, TM4SF5, TM6SF2, TMC8, TMEM125, TMEM140, TMEM176A, TMEM184A, TMEM229B, TMEM45B, TMOD1, TMPRSS4, TNF, TNFRSF10C, TNFRSF14, TNFRSF6B, TNFSF10, TNFSF13, TNNT2, TNP2, TNXB, TOX3, TP53I11, TPPP3, TRANK1, TREML2, TRIM10, TRIM15, TRIM2, TRIM22, TRPV2, TSNARE1, TSPAN7, TSPAN8, TTC36, TTC39A, TTR, TUBAL3, UBD, UBXN10, UGT1A6, UGT1A8, UGT2B11, UGT2B7, UNC13D, UNC5B, UNC5CL, UPB1, USH1C, VAMP5, VAV3, VCAN, VIL1, VILL, VMAC, VNN1, VNN2, VTCN1, WAS, XDH, ZC3H6, ZG16B, ZMAT4, ZNF3, ZNF44, ZNF479, ZNF483, ZNF608, ZNF676, ZSWIM5

Column: 13287_2015_38_MOESM3_ESM.xlsx-Phase_I-Human_HpSCs_15
Genes (13): CYP1B1, CYP20A1, CYP27B1, CYP2B6, CYP2R1, CYP2S1, CYP2U1, CYP2W1, CYP3A7, CYP4B1, CYP4F12, CYP4F3, CYP51A1

Column: 13287_2015_38_MOESM3_ESM.xlsx-Phase_I-Humanized_liver_27
Genes (21): CYP1B1, CYP20A1, CYP24A1, CYP26B1, CYP27B1, CYP2B6, CYP2C19, CYP2C9, CYP2D6, CYP2R1, CYP2S1, CYP2U1, CYP2W1, CYP3A5, CYP3A7, CYP4A11, CYP4F11, CYP4F12, CYP4F2, CYP4F3, CYP51A1

Column: 13287_2015_38_MOESM3_ESM.xlsx-Phase_I-Human_AH_49
Genes (39): CYP11A1, CYP11B2, CYP19A1, CYP1A1, CYP1A2, CYP1B1, CYP20A1, CYP21A2, CYP24A1, CYP27A1, CYP27B1, CYP2A13, CYP2A7, CYP2B6, CYP2C18, CYP2C19, CYP2C8, CYP2C9, CYP2D6, CYP2E1, CYP2F1, CYP2R1, CYP2S1, CYP2U1, CYP2W1, CYP39A1, CYP3A4, CYP3A5, CYP3A7, CYP4A11, CYP4A22, CYP4F11, CYP4F12, CYP4F2, CYP4F22, CYP4F3, CYP51A1, CYP7B1, CYP8B1

Column: 13287_2015_38_MOESM3_ESM.xlsx-Phase_I-Total_53
Genes (41): CYP11A1, CYP11B2, CYP19A1, CYP1A1, CYP1A2, CYP1B1, CYP20A1, CYP21A2, CYP24A1, CYP26B1, CYP27A1, CYP27B1, CYP2A13, CYP2A7, CYP2B6, CYP2C18, CYP2C19, CYP2C8, CYP2C9, CYP2D6, CYP2E1, CYP2F1, CYP2R1, CYP2S1, CYP2U1, CYP2W1, CYP39A1, CYP3A4, CYP3A5, CYP3A7, CYP4A11, CYP4A22, CYP4B1, CYP4F11, CYP4F12, CYP4F2, CYP4F22, CYP4F3, CYP51A1, CYP7B1, CYP8B1

Column: 13287_2015_38_MOESM3_ESM.xlsx-Phase_II-Human_HpSCs_61
Genes (48): ALDH16A1, ALDH18A1, ALDH1A1, ALDH1A3, ALDH1B1, ALDH1L2, ALDH2, ALDH3A1, ALDH3A2, ALDH3B1, ALDH4A1, ALDH5A1, ALDH6A1, ALDH7A1, ALDH9A1, ASPRV1, CDCP1, CDCP2, CEBPA, CEBPB, CEBPD, CEBPG, CEBPZ, DLK1, DNM3, KEAP1, KRT18, KRT19, KRT8, KRTAP19-2, KRTAP19-5, KRTAP19-8, NFE2, NFE2L1, NFE2L3, NOTCH1, NOTCH2, NOTCH3, PLA2G12A, PLA2G15, PLA2G4A, PLA2G4C, PLA2G6, PLAAT3, SLC1A1, SLC1A5, TFF1, TFF3

Column: 13287_2015_38_MOESM3_ESM.xlsx-Phase_II-Humanized_liver_86
Genes (69): AFP, ALB, ALDH16A1, ALDH18A1, ALDH1A1, ALDH1A3, ALDH1B1, ALDH1L1, ALDH1L2, ALDH2, ALDH3A1, ALDH3A2, ALDH3B1, ALDH4A1, ALDH5A1, ALDH6A1, ALDH7A1, ALDH8A1, ALDH9A1, ARX, ASGR1, ASPRV1, CDCP1, CDCP2, CEBPA, CEBPB, CEBPD, CEBPG, CEBPZ, DLK1, DNM3, GDA, HNF1A, HNF1B, HNF4A, KEAP1, KRT18, KRT19, KRT8, KRTAP19-2, KRTAP19-5, KRTAP19-7, KRTAP19-8, NFE2, NFE2L1, NFE2L3, NOTCH1, NOTCH2, NOTCH3, PHGR1, PLA1A, PLA2G12A, PLA2G15, PLA2G1B, PLA2G2A, PLA2G2C, PLA2G4A, PLA2G4C, PLA2G6, PLAAT3, PPARA, SLC1A1, SLC1A2, SLC1A5, SLC1A7, TFF1, TFF2, TFF3, TTR

Column: 13287_2015_38_MOESM3_ESM.xlsx-Phase_II-Human_AH_96
Genes (76): AFP, ALB, ALDH16A1, ALDH18A1, ALDH1A1, ALDH1A3, ALDH1B1, ALDH1L1, ALDH1L2, ALDH2, ALDH3A1, ALDH3A2, ALDH3B1, ALDH3B2, ALDH4A1, ALDH5A1, ALDH6A1, ALDH7A1, ALDH8A1, ALDH9A1, ARX, ASGR1, ASGR2, ASPRV1, CDCP1, CDCP2, CEBPA, CEBPB, CEBPD, CEBPE, CEBPG, CEBPZ, DLK1, DNM3, G6PC1, GDA, HNF1A, HNF1B, HNF4A, KEAP1, KRT18, KRT19, KRT8, KRTAP19-1, KRTAP19-2, KRTAP19-5, KRTAP19-7, KRTAP19-8, NFE2, NFE2L1, NFE2L3, NOTCH1, NOTCH2, NOTCH3, NOTCH4, PHGR1, PLA1A, PLA2G12A, PLA2G15, PLA2G1B, PLA2G2A, PLA2G2C, PLA2G4C, PLA2G6, PLAAT3, PPARA, SLC1A1, SLC1A2, SLC1A3, SLC1A5, SLC1A7, TAT, TFF1, TFF2, TFF3, TTR

Column: 13287_2015_38_MOESM3_ESM.xlsx-Phase_II-Total_99
Genes (77): AFP, ALB, ALDH16A1, ALDH18A1, ALDH1A1, ALDH1A3, ALDH1B1, ALDH1L1, ALDH1L2, ALDH2, ALDH3A1, ALDH3A2, ALDH3B1, ALDH3B2, ALDH4A1, ALDH5A1, ALDH6A1, ALDH7A1, ALDH8A1, ALDH9A1, ARX, ASGR1, ASGR2, ASPRV1, CDCP1, CDCP2, CEBPA, CEBPB, CEBPD, CEBPE, CEBPG, CEBPZ, DLK1, DNM3, G6PC1, GDA, HNF1A, HNF1B, HNF4A, KEAP1, KRT18, KRT19, KRT8, KRTAP19-1, KRTAP19-2, KRTAP19-5, KRTAP19-7, KRTAP19-8, NFE2, NFE2L1, NFE2L3, NOTCH1, NOTCH2, NOTCH3, NOTCH4, PHGR1, PLA1A, PLA2G12A, PLA2G15, PLA2G1B, PLA2G2A, PLA2G2C, PLA2G4A, PLA2G4C, PLA2G6, PLAAT3, PPARA, SLC1A1, SLC1A2, SLC1A3, SLC1A5, SLC1A7, TAT, TFF1, TFF2, TFF3, TTR

Column: 13287_2015_38_MOESM3_ESM.xlsx-Phase_III-Human_HpSCs_34
Genes (26): ABCA1, ABCA2, ABCA3, ABCA5, ABCA7, ABCA9, ABCB10, ABCB6, ABCB7, ABCB9, ABCC10, ABCC2, ABCC3, ABCC4, ABCC5, ABCC6, ABCD1, ABCD2, ABCD3, ABCD4, ABCE1, ABCF1, ABCF2, ABCF3, ABCG1, ABCG2

Column: 13287_2015_38_MOESM3_ESM.xlsx-Phase_III-Humanized_liver_35
Genes (25): ABCA1, ABCA12, ABCA2, ABCA3, ABCA5, ABCA7, ABCA9, ABCB10, ABCB6, ABCB7, ABCC10, ABCC2, ABCC3, ABCC4, ABCC5, ABCC6, ABCD1, ABCD3, ABCD4, ABCE1, ABCF1, ABCF2, ABCF3, ABCG1, ABCG2

Column: 13287_2015_38_MOESM3_ESM.xlsx-Phase_III-Human_AH_48
Genes (33): ABCA1, ABCA13, ABCA2, ABCA3, ABCA5, ABCA6, ABCA7, ABCA9, ABCB1, ABCB10, ABCB11, ABCB4, ABCB6, ABCB7, ABCC10, ABCC11, ABCC2, ABCC3, ABCC4, ABCC5, ABCC6, ABCC9, ABCD1, ABCD3, ABCD4, ABCE1, ABCF1, ABCF2, ABCF3, ABCG1, ABCG2, ABCG5, ABCG8

Column: 13287_2015_38_MOESM3_ESM.xlsx-Phase_III-Total_51
Genes (36): ABCA1, ABCA12, ABCA13, ABCA2, ABCA3, ABCA5, ABCA6, ABCA7, ABCA9, ABCB1, ABCB10, ABCB11, ABCB4, ABCB6, ABCB7, ABCB9, ABCC10, ABCC11, ABCC2, ABCC3, ABCC4, ABCC5, ABCC6, ABCC9, ABCD1, ABCD2, ABCD3, ABCD4, ABCE1, ABCF1, ABCF2, ABCF3, ABCG1, ABCG2, ABCG5, ABCG8
